Source: Rummagene, which extracts columns of genes from supplementary tables. Genes are given as human symbols even where the study used another organism, and not in the table's order.

Genes (141): ABRAXAS1, APEX2, APLF, ATM, ATR, ATRIP, ATRX, BARD1, BLM, BRCA1, CCNH, CDK7, CETN2, CHEK1, CHEK2, CLK2, DDB1, DMC1, DNA2, DNPH1, DNTT, DUT, EME2, ENDOV, ERCC1, EXO5, FAAP100, FANCA, FANCB, FANCC, FANCD2, FANCE, FANCF, FANCL, FANCM, GEN1, GTF2E2, GTF2H1, GTF2H2, GTF2H3, GTF2H4, HERC2, HFM1, HMCES, HUS1, LIG1, LIG3, LIG4, MBD4, MDC1, MGMT, MLH1, MLH3, MMS19, MNAT1, MPG, MRE11, MSH2, MSH3, MSH4, MSH5, MSH6, MUS81, NEIL1, NEIL2, NEIL3, OGG1, PARG, PARPBP, PCNA, PDS5B, PER1, PMS1, PMS2, PNKP, POLA1, POLB, POLD1, POLD2, POLD3, POLD4, POLE2, POLE3, POLE4, POLG, POLH, POLL, POLM, POLQ, PRIMPOL, PRKDC, RAD1, RAD18, RAD23A, RAD23B, RAD50, RAD51, RAD51B, RAD51D, RAD52, RAD54B, RAD54L, RAD9A, RECQL4, RECQL5, RIF1, RMI1, RNF168, RNF4, RNF8, RPA1, RPA2, RPA3, RPA4, SHLD1, SHLD3, SHPRH, SMC5, SMC6, SMUG1, SPIDR, SPO11, SWI5, SWSAP1, TDG, TDP1, TOP3A, TOPBP1, TP53, TREX1, TREX2, UNG, USP1, WDR48, WRN, XPA, XPC, XRCC1, XRCC2, XRCC3, XRCC4
Column: pbio.3003015.s013.csv--Gene_Name_synonyms

Genes (186): ALKBH2, APEX2, APLF, APTX, ATM, ATR, ATRIP, ATRX, BARD1, BLM, BRCA1, BRCA2, BRIP1, CCNH, CHAF1A, CHEK1, CHEK2, DCLRE1A, DCLRE1B, DCLRE1C, DDB1, DDB2, DMC1, DNA2, DUT, EME1, EME2, ENDOV, ERCC1, ERCC2, ERCC3, ERCC4, ERCC5, ERCC6, ERCC8, EXO1, EXO5, FAAP100, FAAP20, FAN1, FANCA, FANCB, FANCC, FANCD2, FANCE, FANCF, FANCG, FANCI, FANCL, FANCM, GEN1, GTF2E2, GTF2H1, HELQ, HERC2, HFM1, HLTF, HMCES, HUS1, LIG1, LIG3, LIG4, MAD2L2, MBD4, MDC1, MGMT, MLH1, MLH3, MMS19, MPG, MRE11, MSH2, MSH3, MSH4, MSH5, MSH6, MUS81, MUTYH, NBN, NEIL1, NEIL3, NHEJ1, NTHL1, NUDT1, NUDT15, NUDT18, OGG1, PALB2, PARG, PARP1, PARP2, PARP3, PARPBP, PAXIP1, PDS5B, PER1, PMS1, PMS2, PNKP, POLA1, POLB, POLD1, POLD2, POLD3, POLD4, POLE, POLE2, POLE4, POLG, POLH, POLI, POLK, POLL, POLM, POLN, POLQ, PRIMPOL, PRKDC, PRPF19, RAD1, RAD17, RAD18, RAD23A, RAD23B, RAD50, RAD51, RAD51B, RAD51C, RAD51D, RAD52, RAD54B, RAD54L, RAD9A, RBBP8, RDM1, RECQL, RECQL4, RECQL5, REV1, REV3L, RIF1, RMI1, RNF168, RNF4, RNF8, RPA1, RPA2, RPA3, RPA4, SETMAR, SHLD1, SHLD2, SHLD3, SHPRH, SLX4, SMC5, SMC6, SMUG1, SPIDR, SPO11, SPRTN, SWI5, TDG, TDP1, TDP2, TOP3A, TOPBP1, TP53, TP53BP1, TREX1, TREX2, UBE2N, UBE2T, USP1, UVSSA, WDR48, WRN, XPA, XPC, XRCC1, XRCC2, XRCC3, XRCC4, XRCC5, XRCC6, ZSWIM7
Column: pbio.3003015.s015.csv--Gene_symbol

Genes (158): ABRAXAS1, ALKBH2, ALKBH3, APLF, ATM, ATR, ATRIP, BLM, BRCA1, BRCA2, BRIP1, CCNH, CHAF1A, CHEK2, CLK2, DCLRE1A, DCLRE1B, DCLRE1C, DDB2, DNA2, DNPH1, DNTT, DUT, EME2, ENDOV, ERCC1, ERCC5, ERCC6, ERCC8, EXO1, EXO5, FAAP100, FAN1, FANCA, FANCB, FANCC, FANCD2, FANCE, FANCF, FANCG, FANCI, FANCL, FANCM, FEN1, GEN1, GTF2E2, GTF2H5, HERC2, HFM1, HLTF, HMCES, LIG1, LIG3, LIG4, MBD4, MDC1, MGMT, MLH1, MLH3, MMS19, MNAT1, MPG, MRE11, MSH2, MSH3, MSH4, MSH5, MSH6, MUS81, MUTYH, NBN, NEIL2, NHEJ1, NTHL1, NUDT15, NUDT18, OGG1, PALB2, PARG, PARP2, PARP3, PARPBP, PAXIP1, PDS5B, PER1, PMS1, PMS2, PNKP, POLA1, POLD1, POLD2, POLD3, POLE, POLE3, POLG, POLH, POLI, POLK, POLL, POLM, POLN, POLQ, PRIMPOL, PRKDC, RAD17, RAD18, RAD23B, RAD50, RAD51C, RAD51D, RAD52, RAD54B, RAD9A, RBBP8, RDM1, RECQL, RECQL4, RECQL5, REV1, REV3L, RIF1, RMI1, RNF8, RPA1, RPA2, RPA3, RPA4, SHLD1, SHLD2, SHPRH, SLX4, SMC5, SMC6, SMUG1, SPIDR, SPRTN, TDG, TDP1, TDP2, TOP3A, TOPBP1, TP53, TP53BP1, TREX1, UBE2T, UBE2V2, UNG, USP1, UVSSA, WDR48, WRN, XAB2, XPA, XPC, XRCC2, XRCC3, XRCC4, XRCC5
Column: pbio.3003015.s016.csv--Gene_symbol

Paper: PMC11819580
